Paper: PMC10837194
Gene lists read by software from the paper's tables and supplementary files (Rummagene). Names were converted to human gene symbols, whatever the organism studied; row order is not kept.

Column: 41598_2024_53269_MOESM1_ESM.pdf-0-Primary_antibody
Genes (11): CD9, ASCL1, POU3F2, CD44, GAPDH, CEACAM5, CD63, ENO2, POU3F4, CHGA, SYP
